Paper: PMC4414210
Source: Rummagene, which extracts columns of genes from supplementary tables. Genes are given as human symbols even where the study used another organism, and not in the table's order.

Column: oncotarget-06-4537-s002.xlsx-all_targets_for_3_sets_of_miRNA-Unnamed_2
Caption: this combined parameter (C-statistics; 0.78, 0.83, and 0.74, respectively), compared to all other models (**Table S3**)
Genes (1890): TUBB, ACTG1, APP, RBM3, COL4A1, PGM2L1, DCAF10, AKAP11, DCTD, PAM, SNX12, SPMIP4, BNIP3L, TP63, TNF, TNPO3, CDK1, PYGL, PNMA2, INO80D, NEMP1, ZNF766, MTA2, AP2A2, MORC3, ENAH, LTN1, ADD3, AP1S3, SUMO3, ANO3, WAC, CNOT4, FBXL5, RNF145, STAT3, MFN2, ACTN4, KLHL15, ARHGEF12, LAMTOR3, MBD6, MALSU1, ACIN1, BNIP3, CDC16, HNRNPD, DPYSL2, RPLP0, USP10, PHAX, HDGF, FBXO3, EHMT1, ZBTB38, EIF3C, IBA57, SRPRA, FEM1B, ZBTB41, RGMB, POU4F1, NPM1, HSF2, SERGEF, KCTD12, IL24, CSNK1E, PPP1R12B, CDCA7, UBE2B, REV3L, CANX, GLCE, SUN2, CSTF3, MSH6, UTP15, SLC25A5, ALG10B, DAPK1, ZNF567, SIAH2, NIPSNAP2, TSG101, C12orf76, ABHD17C, CLEC4D, PER2, CCNP, KLF9, GCN1, GNB1, CYP20A1, ST7L, OSTM1, MTHFD2, DVL3, PRDM16, CAVIN1, APLN, NR2F2, GNPDA1, ERBB3, ERBIN, LDLR, TP53, BMPR2, FIGN, ZNF236, FBXO34, GNA12, PHLPP2, ICAM4, DDHD2, PBRM1, LZIC, NACC2, LSM14A, GATA4, SFXN5, SOCS1, PHF12, COL4A2, RNF2, HEG1, UBD, COL15A1, CLIC1, RPS8, SKIC8, PRKCE, ZNF770, UBR1, XPOT, TPGS2, PCMTD2, CBLL1, FKBP7, ASF1A, FZD6, C10orf88, PDCD10, SRSF10, ANKRD52, ABCB7, RNF44, TBCC, MAPK8, MAPK14, GEMIN4, AP1AR, REXO2, METAP2, USP37, CSF1, RPS16, PROSER1, ATP2A2, SLC52A2, PDRG1, MTRF1L, E2F2, MAP2K1, RPA2, ADRM1, UBAP2L, TOMM34, HK1, ZIC2, TIPRL, ICMT, MSL3, SPOPL, NOTCH4, SH3GLB1, ZNF829, ZBED1, TSN, C11orf16, RIPOR1, BFAR, TBC1D20, SELE, PGP, OTUD4, TUBAL3, KCTD3, ETS1, MMP15, BPTF, PLOD2, BCL2, MAPT, SPTBN1, KLB, BMF, EZH2, ABCE1, PHAF1, ZDHHC17, HAUS8, FAM177A1, TXNDC16, TAS2R7, ELAVL2, SND1, GLG1, PCK2, PDIK1L, TPSG1, MRPL40, PHF21A, TMEM64, PRKCSH, FLOT1, PSMD1, DCAF12, RAB5C, KCND3, GTF3C3, CCNJ, BCCIP, TYW1, MXI1, EEF2, DSTYK, PTPRR, CDCA4, SEC23IP, PWP2, NABP1, SLC25A30, PDGFRA, ZBTB7A, TMTC3, PPIB, RAP2C, TTL, OGFR, NUCKS1, C1QBP, TBK1, ZNF589, HECTD1, TBC1D8B, PPP2R2C, WDR33, IQCE, GOT2, LAMTOR5, ARHGAP1, GPAM, RPL27A, POU4F2, KBTBD6, WNT4, GTF3C2, ATG7, SLC7A1, ARL15, ACTL6A, PPIA, LBR, EIF2B1, CEPT1, BCL7A, CFLAR, YWHAB, DKK2, BTBD10, CPEB4, CYP1B1, MS4A3, BAZ1B, NEDD4, TMEM127, GAREM2, B3GNT5, ATXN1, CTNNB1, GET1, CASD1, TOMM20, SEC31A, MROH7, POLR2A, RPL13, EDNRA, ZNF146, MCL1, MYO9B, TMED7, PIK3R2, UBE3C, POLD1, GORASP2, CTC1, ZFX, PAFAH1B1, SKIL, ITGB8, KDM5B, KDM3B, FERMT2, EED, FBXO11, EXOSC1, ZNF706, UBE2I, FGF2, LIMS1, UXT, IMPDH1, KDELR2, OIP5, JUP, AGA, TNRC6C, PLAGL2, SET, JUN, ZYG11A, SMCHD1, DNMT3B, PTGFRN, ECT2, MRTFB, PXYLP1, ZCCHC2, FKBP1B, MRPL44, PDPK1, APOL2, DYRK1B, RPL18A, KIFBP, THOP1, ZNF652, VMA21, GGA2, TICAM1, MRPS24, VPS35, NOP2, SHC2, CTR9, RPS4X, PRMT2IP, MAP3K4, HMGXB4, TNIP3, SNAPIN, MT-CO3, MNX1, CDKN1A, GJA1, ZNF608, BCL9, CASP3, FBXO28, GNAI2, BTG3, SAMD4B, MRPS22, DNAJB4, GNPAT, CHCHD2, TIAM1, HECTD2, ANKRD28, RBM14, SPTSSA, ERLIN1, RFX3, CHD8, BOD1, ADM, ARL10, PSMA2, DLC1, ZNF571, ZMYND19, ADO, DND1, TCF3, FCHO2, QKI, UQCR10, C15orf40, VPS13B, LRRC58, H2AC25, ZSWIM1, EZH1, CLIC4, FMR1, DDX5, ATXN7, CPEB3, RAB22A, ITPRID2, GNA13, CCN2, NAV3, PSMB5, UTP14A, PIP4K2A, LRCH2, TSC22D2, PRKACB, SEC23A, RBSN, SDE2, HSFY2, MYBL1, DDX3Y, DYRK2, MED12L, HPS1, KLHL8, PCNA, SLC35F5, SH3PXD2A, MCM5, COPB1, AGTR2, COMMD9, TUBA1C, LRP6, MLLT6, SENP3, NFYA, ABCA1, LLPH, UNC13B, LRP3, COPS7B, SOX4, ANKRD13C, CD276, PCNT, SLC35B2, MAK16, FOXRED2, POLRMT, HYCC2, NME2, RARS2, REEP5, CDV3, TMEM167B, MAPK9, MATR3, DENR, E2F3, PSMD12, RRM2B, AZIN1, GIT2, HNRNPA2B1, HDLBP, CCDC9B, ABL1, SLC71A1, MIDEAS, AMPD2, SLC6A9, YTHDC1, MAD2L1, MAP7, KPNA6, OGA, ARFGAP1, LIN7C, GFPT2, DIS3, BCL2L12, DNMT1, LLGL1, RPS7, NHSL1, TRA2B, RNPS1, GFOD1, MCM10, SNX2, SFRP2, PA2G4, DMKN, PPP4R1, NLE1, CDKN2A, COL21A1, ZNF207, COPS7A, CCAR2, ZNF35, PPAN, LYSMD1, TXLNG, MBNL2, STX17, PPIE, TRAF4, PHETA2, SEPHS1, DAPK3, STC2, PTTG1, RAB5A, PRCP, PTGR3, PTPRF, RRAS2, ATP5F1A, VHL, ALDH5A1, RPS6KA5, RRAGD, SH2B3, TSHZ3, RUNX2, SCN11A, MKLN1, MTCH2, S100P, DCP2, MATCAP2, MT-CO2, SOD2, NANOG, RPL21, CFL2, ZKSCAN8, TUBB4B, SNRPA, LRP8, ITPA, R3HDM4, AFF4, ATM, NKD1, ANKRD29, SDCBP, KIAA1549, ACACA, IFNB1, HBP1, CLOCK, PTEN, RGS5, ARL2, CNOT1, BCL2L2, ZCCHC7, MED22, PROM1, COL1A2, ZNF76, RPL7L1, CREB1, EIF2A, EVI2B, MTSS2, BAG3, ANKFY1, MIER3, UBE2O, H2AC6, PCYT1A, KPNA2, PNN, PAK4, CCT6A, SLC6A12, MYO9A, PAPOLA, FAM217B, IMPA1, SLC11A2, NFYB, FAH, TYSND1, BTBD9, C1QTNF6, KREMEN1, RPS3A, RPS27A, AGPAT3, NCBP2, DVL2, UQCRC1, H1-0, ZNF687, USP28, ACTR10, RALGAPB, CDC23, FZD4, EIF2S3, NOTCH3, EIF4H, CD34, POLR2D, SEMA6A, RHOBTB1, TSPAN12, FOXP4, TMED5, PITPNM1, ZC3H7A, MYD88, SMG6, TCEA3, AKT3, CTBP1, HNRNPM, TUSC2, GRB2, SAPCD2, STX16, GAK, MET, HNRNPDL, AMOT, CCL2, GPATCH2, SPRED1, FGA, SMARCE1, NOB1, PLCB1, TMEM94, FAR1, DICER1, IP6K1, PSTPIP2, KIF16B, GMEB2, UBA2, WDR5, AGAP1, GALNT7, KCTD5, CMTM3, MCM3AP, ARL1, ZNF814, UBE3B, RAC1, MARK4, AP3B1, SIGLEC10, FRMD6, ATAD3A, DCAF8, CDHR1, MMP24, H2AX, CNIH4, NEK7, SUCO, GATAD2B, DCTN6, CALU, EPHA7, CREBZF, PLEKHA1, ZNF148, FOS, ARF4, NCOA6, LACTB2, DCAF7, RARG, F3, DKK1, TLCD3A, GRID2IP, STK16, DIMT1, RALA, ADARB1, SLC37A3, C5orf24, PCDHGA2, VLDLR, MED24, FAM133A, CARD10, BDP1, STK35, PEX19, SYT4, VEGFA, NOP56, NOTUM, SH3BP4, RASA1, ZYX, CCNG1, SCAF11, RPE, ARAP2, CAD, KDM6B, NUP205, PDZD11, NUP153, MEIS1, DHFR, RHOA, GAPDH, TBL1XR1, LIMA1, POM121, H4C5, NASP, YWHAE, DUSP1, CBX4, ADAMTS9, ABCB10, ISOC2, CERK, C18orf32, RPL26, HNRNPK, URM1, CD164, KLHDC2, GAPVD1, TAOK1, GPR137C, B2M, FIGNL1, POLQ, MFSD6, CHIC2, NFIB, MAP3K2, LYRM2, ZNF384, TUBG1, SACM1L, NUP107, TOR1AIP1, HMGCR, C5orf22, FREM2, RANBP9, H3C2, CCT4, LAPTM4B, NFYC, SHC1, OGT, TMEM132B, NR0B2, COP1, FIBP, CHD1, ATG12, NKX2-5, PLP2, TUT1, EEIG2, IRGQ, WDR37, GNAZ, DUS1L, LMNB1, BLOC1S6, MRPS16, TAF4, DEPDC1, ABI2, NUP42, FMNL2, TNFRSF21, ADD1, MT-CO1, METTL2A, RNF19A, TAF15, MAP2K5, HYCC1, CSTF2T, CDC42, RMND5B, CCDC125, CCNT2, CAV1, NDUFB5, TMEM120B, PHC3, BRD1, MUC17, TSPYL1, CDK6, PAN2, PAF1, NETO2, PHOSPHO2, SKI, RASSF2, HUWE1, MRGPRX1, ARF1, RND3, IKZF4, ZAP70, NABP2, KLF10, ATP5PO, DHX15, ATP13A3, MIS18A, PGM3, LPL, SEC14L1, TMEM209, SFMBT1, CROT, MDFIC, IL6, G3BP1, LYRM7, GPN3, VSIG1, FLT1, CCDC43, SOCS6, SLC38A2, TNIP2, UBR4, SLC30A9, FURIN, VEZT, ZNF506, ITGA4, STARD5, RAB5B, SCRN1, EEF1A2, DDB1, DDX21, NCOA4, APBB2, PTGS2, CTDSP1, TNIP1, RRAGC, HACD3, BAP1, TM9SF3, MTDH, CALCOCO2, TMCC3, PDHX, SPRYD3, KCTD15, KIF2C, EIF4G3, CCNB1, FNTB, AHRR, NEFH, MT-ND6, ATP5F1C, MIX23, AKAP7, ANAPC5, TMEM100, UBR5, SKP2, TENT4A, PPP1R15B, FBN3, ARHGAP32, HUS1, ZNF275, TGFBR2, BRD8, RRM2, TDRP, TRAK1, PFN1, FEN1, AGO1, XRCC6, CNBP, PXN, PSMD11, WIZ, UHRF1, SEC16A, MED21, WDR26, ETNK2, BLMH, GTF2E1, NUP58, PEX1, ABCB9, ARL6IP6, PHF10, CDC25A, NFE2L1, E2F7, CBFA2T2, KLC2, UBE2W, PRKACA, CCAR1, CAT, TBC1D12, ERC1, TUB, FGB, PARP1, TMEM245, INAVA, YOD1, EPB41, MAN1A2, CEP152, PSMA6, SRRT, NIN, TRAM1, CNDP2, NAE1, HNRNPU, MRPL51, GNAQ, PTAR1, ARL9, NAA25, HOXA13, HPRT1, GLUL, MIER1, SNAPC4, KLHL42, RNF11, CSDE1, TIPARP, SAMD12, NAIP, WHR1, TRIM28, ZIC5, PANK3, RPL30, SECISBP2, SPAG1, ARHGEF18, RET, SCD5, PBX3, ZFPM2, MAP2K3, LDHB, FAM209A, FOXJ3, TCP1, ZNF430, HSP90AA1, USP7, NET1, MAPRE3, PNKD, TYW5, DCTN4, TRIB3, RBM6, SGMS1, MYCN, GPD1L, EYA3, PIM2, COQ2, DDOST, DNPEP, PRUNE2, KIAA1191, FSCN1, TMEM183A, PKM, FZD5, TXNL1, ALG1, RNF170, VPS25, CHEK1, RPL9, TTLL12, TRIP10, CCDC32, MT-CYB, UNG, DEDD, ASXL3, ACTL8, MCFD2, TGFBR1, CTDSP2, UBN1, CDC42SE1, NSFL1C, ACVR1B, BAG2, ASB1, FGF9, ZCCHC14, PTPN9, KIT, MTF2, ARCN1, INPP5F, TFAM, THAP12, CBY1, PITPNC1, IGFBP1, AP2A1, MSH2, BMP8A, NUAK1, NUFIP2, PLXNB1, NRIP1, CXADR, NUDT11, LIMD1, DDIT4, DZIP3, TMEM192, HNF4A, EP300, PPP1R13B, ZNF417, APLP2, LHFPL2, C4BPB, INA, SDF2L1, RIF1, RND2, RTN4, EIF4G2, SLC29A4, GDAP1, ITGAV, MAP3K13, TMEM98, CDC123, BBC3, CMTM4, MYO1E, KRTAP4-5, ARF3, IMPDH2, FLT3, HBQ1, TTN, QSER1, AHSA1, HARS1, UBE2L3, RNF220, KATNAL1, LIF, EAPP, SOX2, UNC45A, LATS2, ACTR2, TOB2, VRK1, KMT5C, PCDHGA10, KLF11, SRPK1, ZNF668, SOX9, IQCB1, PUM3, PEG10, SF3B3, AEBP2, CRKL, WWP2, IPO5, IGF2, RNF20, PIK3R1, ZSCAN29, ASXL2, CTCF, PSAT1, KHSRP, CZIB, KLHL12, TJP2, VGLL3, CCDC6, NIBAN1, VAPA, CDC7, NSD3, SLC35A4, GLYR1, MZT1, NUBP1, TMX3, IDH3B, RBM39, BAZ2A, GZF1, TOMM22, CADPS2, MED1, VIM, ARHGEF1, RPRD2, HOXB5, RANBP1, CAPRIN2, PURA, ZNF45, ZNF233, CCND2, LIFR, ATP1A1, AK3, TSLIG3A, STRN, MIDN, EXO1, CBX3, RPL39, N4BP1, UBXN1, CXCR4, P2RX7, ADPGK, CLN8, ARHGAP19, C9orf72, PIGT, SLC25A15, RBM23, DPP8, YTHDC2, B4GALT2, SNRNP200, YES1, ALG5, PTBP3, CPEB2, ALAD, ARID1A, IRF2BP2, OARD1, EEF1A1, COASY, SMARCD1, NOP58, VAPB, DDAH1, TMEM248, BMP7, APTX, NHLRC3, PSME3, NUP188, POMP, EYA4, INCENP, UBE2D2, TDG, KMT5B, CPPED1, KLHL23, GRAMD1A, EVL, GPALPP1, MYO10, KREMEN2, TWIST1, MED16, ARHGAP42, STMN1, SREK1IP1, SYBU, MPG, LNPK, MYH10, CEP192, CCT3, SETD2, NEDD4L, GPC4, MKNK2, BRAP, CRELD2, H4C15, PKD2, GRSF1, BLOC1S4, POGK, NUMB, MARCKSL1, PACSIN3, OAZ1, RRN3, CCDC59, MGLL, CAPZA1, KCNJ14, RIOK2, PPP1R14C, HIVEP1, DYNC2I2, PLIN3, GMFB, CYB5B, GOLM2, PRKAA1, ANPEP, SLC5A6, TRIM65, POLR1B, C6orf62, DCAF4, FAM3C, MMS22L, RMDN3, FYCO1, ZNF792, CAPN2, CCSAP, TCEAL1, SCML2, COL7A1, AMMECR1L, SOWAHC, PDLIM7, SLC2A3, TIMM44, ACD, SGTA, ZNF202, SRGAP2, NDFIP1, TGFBR3, OSBP, SRP68, C3orf38, BTBD3, BACE1, LGTN, H3C4, CDH1, UBE3A, RAN, ARHGAP44, ITIH5, OTULIN, NCAN, MT-ATP6, PPM1F, HMGB2, MMS19, ASF1B, TYW3, SPAG5, DIABLO, AP3M1, SLC19A1, DTL, FBXW7, MLEC, ULBP2, FRS2, COL1A1, CUL2, AAMP, UGT2B17, PHF13, SOCS3, TRIM59, SIRT1, CDC25C, ZBTB3, ARPC2, GPBP1, ZNF646, RPS26, LIMCH1, SAMD8, UBE2J1, MPPE1, CCNE1, VCPKMT, CSK, YTHDF1, ERI1, CDC6, CTSC, LOXL1, IFT38, EIF2AK1, PRPF38B, ATP7B, ZFP91, HNRNPC, XPO7, NUBPL, DDX46, PURG, NUF2, RAPGEFL1, SGTB, ABCC9, KAT2B, FAM20B, AXIN1, NKIRAS2, PPP1R12A, VAT1, EXOSC8, FBN1, SLC35B4, UBE2D3, RCC1L, SRSF2, HMG20A, ELOVL4, NARF, MCMBP, PRRG1, FAF1, PARVG, BRCA1, SMAD4, MRGBP, RHOT2, MTRF1, LAMC1, SPARC, SRGAP1, MOB1A, SYNCRIP, C6orf47, AGFG1, GTF2H2C, MBNL1, DHX8, REEP3, PDXK, CHAT, ABHD3, VDAC1, CAMKV, TP53INP1, RELA, RPL15, PRIM1, PRKCI, RNF34, MSANTD4, RBBP7, BRMS1L, KCNG3, NEDD9, H2AC20, CCNA2, TRIM63, GID8, CD46, CPOX, EGR2, RNF144A, EPG5, SCARB2, PFAS, ACER3, SERBP1, ZEB1, MGAT2, CD2AP, CHAMP1, FOSL2, DOCK10, AMER1, MIMS1, SLC29A2, DHCR24, NBEAL2, FLNA, MYO19, PPM1D, RPL32, TKT, CCDC88C, TMEM168, ZBTB33, CDK4, ADGRL2, RPL27, HMGA1, ZNF805, PCGF6, VPS53, WSB2, CA5B, GART, TACC1, TUBGCP2, AK4, TELO2, YY1, ARHGAP12, ARMH4, COL3A1, CCDC14, CXorf38, NFAT5, ARHGEF7, ZNFX1, AP1G1, CHFR, TRIM8, KMT2D, TAX1BP1, LDHA, MOB4, FBN2, PRPF8, TGIF2, EDC3, SMAD2, SAMTOR, ARL4C, WEE1, SF1, GCLM, BACH2, NUP210, AGBL2, HSPD1, KCTD14, FN1, GSK3B, BNIP2, ZEB2, SMG7, AUNIP, HSPA4, NGRN, TNRC6A, POLG, RYBP, VAC14, IRF1, TSPAN14, CDKN1C, HEY1, HIC2, NUCLEOLIN, SLC5A3, SULT2A1, OXSR1, NPEPPS, KLHDC3, TGFB3, PIKFYVE, SUPV3L1, PPM1H, RPS12, ASCC2, CLDN12, ZNF317, SPIRE1, PIP5K1C, CDC37L1, MORF4L1, CCNG2, SNRPB2, UBTF, ZNF780B, EML4, PXDN, S100B, RPIA, IPO9, TRPC3, ZMIZ1, RPS24, BTG2, TMEM170B, SH2D1A, RERE, RHEBL1, H4C11, RAB30, RFC3, HMGN2, STK11, LYST, UBC, CCT8, TRAPPC9, XK, FARSA, SMAD1, NKRF, MIEN1, LIX1L, SCML1, DARS2, ZNF703, RPL7A, MTPAP, TRERF1, CRH, NIPBL, C2, SLC25A38, DNAJB14, ACTB, CILK1, PELO, ARHGEF6, MYLIP, ZC3H12C, UBE2NL, HOXA9, EGLN3, RPL13A, MYC, UBE2A, CCDC117, PSMD10, ZNF800, MT-ND1, MRPL38, BCL2L11, TNFAIP3, USP53, CAP1, CAV2, USP21, SNTB1, NAA30, USP18, KLF12, MAGI1, ATF4, FAM8A1, ICAM1, H3C15, MRPL42, RCE1, HOXC8, LCOR, MMP13, TNKS2, SYPL1, POLD3, PTPN12, XBP1, PPTC7, CCDC47, TBPL1, ARID5B, TNS3, HERPUD1, SLC7A2, NSMCE3, POLDIP3, INSIG2, KLHL20, H3C13, CENPT, AGPAT5, UPF1, PGAM1, UQCC1, KDR, SNAI2, VAMP7, MORF4L2, SP2, AIMP2, NOS2, TAF6, ZNF701, NUP54, CRY2, RAB8B, BCKDHA, C8orf33, SNRPD3, TNFSF10, WDR89, IGFBP5, STRADB, PDE3B, BCAP31, TMTC4, LUZP1, CA2, GPR107, TCF7L1, HDDC2, AURKB, PBXIP1, BMAL1, ZBTB10, CBX1, DMAC2, PCDHB14, ZNF813, SLC9D1, UBE2C, FGG, ATXN7L3B, RAB11FIP1, RRP12, TSPAN6, CDKN1B, TMEM106B, RSRP1, HSPA1B, TAF8, TIMP3, ARSJ, ANKRD12, PPP6R2, PRKAB2, CDK8, OTP, TOP1, FASN, TFAP2A, DUSP8, GYG2, TRMT61A, CRB2, H2AC18, CORO1A, STYX, PHF3, ZBTB21, LYSMD3, OLA1, ATP6V1E1, FUS, CNOT12, NOL12, DAG1, C1orf52, NAPG, OTUD7A, PI4KA, SNRNP40, NEK6, FN3KRP, EDEM3, VANGL1, NCKAP1, NDEL1, GLI3, FBXL3, PCDHA2, BIRC5, TXNDC11, RFX7, TLE3, GUCD1, ARIH2, CERS2, HSPA8, CPNE7, FRZB, HOOK1, RPS3, TGFB1, ZNF264, FAM234A, FOXO3, LIN9, NR2C2AP, XYLT2, TET1, ZNF180, PSMD4, SPIN4, KLHL28, TRA2A, RACGAP1, ATL2, USP25, PPT1, MED13L, CSNK1G1, SERPINE1, EPHA4, NT5DC2, UBE2N, FEM1C, MARK2, TWF1, ELAC2, POGZ, WASF3, TFAP2C, NAP1L2, BCL6, ELP1, STAU1, PPP3R1, SESN1, POLE, CELSR3, POU3F2, BAX, HMGA2, MKI67, RUNX3, ITGA11, BEX1, RPS6KA3, HDAC1, WDR1, UBXN2A, ARID4B, TOMM70, CYBRD1, HOXC10, BLTP2, PSMA3, RB1, SPATA2, NONO, CCDC142, ADAR, RETREG3, LINS1, RETREG2, DNAJB12, U2SURP, LONRF1, PLAG1, ERLIN2, MSANTD2, AHR, EIF3E, ATP6V1C1, TBC1D16, CCNE2, STARD7, DCTN1, PTPN4, EEF1B2, XIAP, NOTCH1, KLF4, BBX, CWC27, GNB4, CEP68, GMNN, SF3B2, PALB2, MICALL1, MCM4, OLFML2B, SLC9A6, ELAVL1, SLC30A7, CYCS, OSR1, DSC2, ESR1, MEOX2, AP5M1, WDR43, NTHL1, JADE3, CNRIP1, POU2F1, ARL14EP, NOLC1, HNRNPA0, ATP5F1B, JARID2, SUZ12, H2AC8, SUB1, TTC19, UGDH, ESYT1, NDUFS1, MFHAS1, AURKAIP1, H4C16, ZNF543, CREBRF, EFCAB14, GPS1, TFAP4, STAMBP, PPP1CC, SLC39A1, GOLGA5, FER, JCAD, RNF4, IDS, MYB, MBTD1, TRIM36, ACVR2B, DNMT3A, ITSN2, HERC4, TOLLIP, KHNYN, YWHAQ, HDAC4, SERTAD2, ELOVL6, LSM12, PRMT7, MESP2, GATA6, RBM33, TLE4, GDI2, HCCS, ELMO2, UBE2M, HSPH1, DYNC1H1, CABYR, E2F1, CKAP4, BCL11A, TRPC4AP, RAB18, ZFC3H1, MED13, RUNDC3B, PTPRD, PCID2, ITGB3, CIRBP, AIFM1, TRAP1, MRPL27, RPS9, USB1, SLC25A12, MAN1C1, CCND1, DDX39B, PPP2R5E, FOXQ1, GPBP1L1, NR4A1, IRF2BP1, ARID3A, NFKBIA, ACSL3, DST, RIN2, ZNF143, ZNF217, KDM5C, TLCD5, NOP14, SNTB2, USP22, NBPF15
